Gene lists read by software from the paper's tables and supplementary files (Rummagene). Names were converted to human gene symbols, whatever the organism studied; row order is not kept.

Genes (30): BNC2, ZNF768, KRTAP4-9, VCX2, MDGA2, C6orf163, ABRA, ASCC2, OTOP2, CD1B, ZNRF4, KCNC3, GOLIM4, ACOT4, KRT37, KITLG, RHOC, OR2H2, BATF3, GUCA2B, WFDC10B, GJA8, HSD17B4, BMP15, BARX1, COL8A1, ACHE, CFAP107, NUDT18, OSBP2
Column: Table_4.xlsx-Sheet1-Supplementary_Table_4_The_results_of_DEGs_crossed_with_genes_in_MEturquoise
Caption: were then averaged to form the Immune metagene (IM-metagene). Specific genes were indicated in **Supplementary Table S4**  The results of DEGs crossed with genes in turquoise  Click here for additional data file

Genes (97): NDUFA10, NDUFS7, ATP6V1E2, NDUFA11, ATP6V1D, NDUFV3, ATP4B, CYC1, NDUFB8, COX7B2, SDHD, NDUFB7, NDUFS6, UQCRC1, NDUFS4, NDUFB5, COX17, ATP12A, COX7B, ATP6V1H, COX6B2, ATP6V0E1, ATP6V0C, UQCRFS1, NDUFA5, ATP6V0D2, ATP6V1F, NDUFA2, ATP6V0A4, ATP6V0D1, ATP6V1B2, NDUFS5, ATP6V1G2, COX6C, ATP6V1A, NDUFS8, COX8C, COX5B, LHPP, ATP6V0A2, PPA1, ATP6V0A1, COX7A1, ATP6V1E1, ATP6V0B, ATP6V1G3, COX7A2L, COX10, NDUFA3, NDUFAB1, ATP6V1B1, NDUFB1, COX6A1, NDUFA1, COX7C, COXFA4, COX7A2, NDUFB6, ATP4A, NDUFV2, NDUFS1, UQCRQ, PPA2, UQCRH, COX15, NDUFB2, TCIRG1, NDUFC2, COX11, ATP6V1C1, NDUFS3, NDUFB9, NDUFS2, COX6A2, NDUFA9, ATP6V0E2, NDUFB3, SDHC, UQCRC2, COX4I1, COX6B1, NDUFC1, NDUFB10, COXFA4L2, ATP6V1G1, SDHA, ATP6V1C2, ATP6AP1, NDUFA8, COX4I2, NDUFA7, NDUFA6, SDHB, UQCRB, NDUFV1, COX5A, COX8A
Column: Table_6.xlsx-Sheet1-Unnamed_1
Caption: genes were obtained. The OXPHOS core enrichment genes obtained by GSEA are provided in **Supplementary Table 6**  The core genes of oxidative phosphorylation pathway enriched in BCBMs compared with BCs  Click here for additional data file

Genes (394): VPS37C, NCAPH, MRPS35, LSM1, GABARAP, RELN, FBXL5, AP3M2, STARD10, TPI1, SIGMAR1, WASF2, UQCRFS1, BSCL2, CNDP1, CAPN3, PHKA2, GMDS, TCF19, NDUFA9, RPL15, BLCAP, KIFC1, CLDN10, BTBD6, RPS9, PRSS33, LHFPL2, GDI2, CHMP1A, MAGEA8, GPM6B, LRFN5, AQP4, CCL3, PTN, CSNK1D, PACSIN1, PPM1J, ZNF250, METTL3, SKIC8, PHB2, MOGAT1, PSRC1, DYNLRB1, ACOT7, HDAC1, RPL7L1, UROD, CLDND1, RING1, GNPDA1, TBC1D10B, KCNA2, PENK, FEZ1, MLEC, HHIPL2, UNC119B, NXT1, EIF3K, RALYL, SSR4, MS4A12, NUDT16L1, ACBD6, GALE, DNAJB2, RNPEP, NVL, CHN1, MARCKSL1, EPS8L1, TCEAL2, PXDNL, RGS2, RFX4, MTNAP1, VAMP5, LAMB2, GLA, ERLIN2, UFC1, AMPH, ELF3, EMG1, RPS3, DUSP23, ADORA3, SLC39A12, MAGEC2, DDB1, SULT4A1, YTHDF1, PSMB6, GDI1, FXYD3, PFKM, MCM7, NOLC1, DHCR24, SORCS1, TCEAL7, POLR2H, ASB8, LSM4, WIF1, HAO1, SCN3B, TBC1D5, SRRD, WDR13, BEND6, FUNDC2, PSMB1, KIRREL3, TRIM55, HSPB2, SUPT3H, NPFF, CHTF18, RGL2, CPSF4, KIAA1958, CDCA8, AIFM1, AHSA1, BAALC, CSDE1, PPIA, TMEM147, GRM3, DNTTIP1, PIF1, TFF2, NUFIP2, NARF, MIA, FAM53C, CHST4, MAPKAPK3, BUD13, SLC41A3, CDK5RAP3, ORMDL2, ARRDC2, S100B, RNF34, MYL6B, DUSP9, ST3GAL6, L1CAM, C19orf33, EDC4, KLHL12, THAP7, CLSTN1, CDC25B, OMG, TRNAU1AP, PKIA, RPS19, PZP, NSMCE2, EIF1, FAM50A, SEC24C, EEF2, MRPL11, DIRAS2, CLK2, VIT, SCG5, FMOD, ERP27, MRPS7, GSTO1, PANK4, MADD, RPRD1B, HOXC11, THTPA, RCAN2, LGI1, MRPL14, SIL1, POLB, TRAP1, CRNKL1, CIAPIN1, TEKT3, VPS11, CYP46A1, ENTPD6, GCAT, ZNF512B, FLVCR1, FBXW7, PNMT, CNTNAP1, SNRNP25, MX1, DEXI, PCOLCE2, SLC12A5, ZNF707, PSMD2, RBP7, SACK1C, COX6B1, NCALD, NEFH, JMJD4, URM1, FAM107A, TRIM36, TNFRSF1A, RABEP1, NCAN, ABCA13, MKNK2, SIVA1, ZNF630, ECHS1, YIF1A, EDF1, ALKBH2, POLG, PITPNA, ZNF232, CCT3, NUDCD3, TBCC, CRELD2, RPL10, ATP6V0A1, GABBR1, ASZ1, TBCB, NICN1, SLC26A6, DHRSX, CRYAB, NACAD, AMIGO1, PMP22, ZBED4, ELF5, SAMM50, DDX43, NAP1L3, TRAPPC4, RNF4, DCTN4, CKB, IGFBP3, CBX6, COX19, CEBPG, PTPRZ1, S100A6, POP1, TCEAL4, EZR, FRZB, RTN1, PAN2, CHMP6, KREMEN2, NFYA, NDUFV1, CIRBP, PLP1, RPN2, DENND4B, SCN2B, SLCO1C1, COX4I1, PTPRF, GRB7, NKAIN2, SHMT2, NDUFA13, RPL17, PDE2A, ATRNL1, EIF4A1, PPM1H, DUSP2, WDR6, SCYL1, PIAS3, BPNT1, SNAP91, APP, PKP1, PJA2, WWP2, ARID1A, TMED3, LRP1B, SLC18A2, CALML3, PPP4C, POLR2I, MRPL48, RPL8, LAMB3, DYNC1I1, KRABD2, CLTA, GRM7, DAPK1, CTSF, RYR3, RPL6, JOSD1, PFDN5, C1orf35, MRPS11, E2F6, TFDP3, ILF2, MXI1, PSMB4, EVL, RER1, GPC5, TRIM27, S100A11, FAHD2A, FOXF2, GLDC, ZNF649, CDO1, CHRDL1, IP6K2, TRIM56, GABRB1, SLC6A1, BCS1L, FSTL5, VSNL1, LMAN2L, HYAL1, PTDSS1, ACTB, MAP2K3, UBC, PMVK, ARSG, CCT7, CDK4, CUTC, GOT2, SF3B2, MRPL10, EIF2S1, SYK, KRT23, HSPA5, AKAP1, SMYD4, NFS1, CDK10, ARPC5, DENND2D, SH3GL2, TRIM58, PPP2R2D, PSORS1C2, RPL18, ATP2B2, ACP2, SF3B3, DAXX, KLK6, MCM2, DLGAP2, BRI3, DDIT3, LRPAP1, QSOX1, OLFM2, BTBD3, DDIT4, ZDHHC9, HSD17B10, EIF3D, SCG2, ROPN1, BCAP31, RCN2
Column: Table_1.xlsx-Sheet1-Supplemental_Table_1_539_DEGs_between_BCBMs_and_BCs
Caption: were downregulated in BCBMs compared with BCs, respectively (FDR < 0.05, FC > 1.5; **Supplementary Table S1**)  539 differentially expressed genes (DEGs) between BCBMs and BCs. Differential expression analysis of BCBMs (n = 19) and BCs (n = 19) was performed using edgeR package. P values were determined by the exact test in edgeR. Adjusted P values were determined by the default Benjamini-Hochberg (BH) correction in edgeR  Click here for additional data file

Genes (143): PDZK1, C6orf163, MMP13, PPARGC1B, KLRB1, CCL13, DPT, UGT2B17, RHOC, GPR78, PNLIPRP3, SPATA12, SLA, CD1B, CDKN2A, FASLG, LYZ, SLC10A7, ORM1, AIM2, COL8A1, CD96, DAND5, WDR81, GJB2, CATSPER1, TNFSF11, BCL2A1, MDGA2, FABP4, ACHE, IL2RB, BARX1, BMP15, PLEK, ZNF90, FLG, MPEG1, KRTAP4-9, GUCA2B, CXCL9, KCNC3, BTNL3, CFAP107, GBP1, P2RY10, CPA3, SYT12, NEXN, ZNF836, COL8A2, MMP10, CILP, PCDHB9, SH3RF3, ZSCAN10, DOCK2, BATF3, LUM, CPB1, FAM111B, HSD17B4, ACOT4, GOLIM4, KRT78, LILRB2, MME, CSRP3, CLEC1A, ZNF768, MYPN, RBMXL2, VCAM1, KRT37, WFDC10B, FFAR3, MYT1L, OR2H2, PRPS1L1, KRT12, IL7R, MAGEC1, PCSK1, CFAP276, EVI2B, GREM1, HDAC5, FMO3, ZNRF4, BNC2, PKIB, FH, PCDHB5, KLF6, GJA8, SLC22A3, KCNK13, OTOP2, MCTP1, GLT1D1, FGL2, KITLG, CTNNA3, UGT2B4, ABRA, GAGE1, CST9L, SLC6A4, ANKRD12, HERC6, PRM1, CXCL10, MCHR2, PTGER4, MMP12, GNPTG, PPIL4, NUDT18, GLRA3, G0S2, OSBP2, CCL8, LILRA3, IL21R, ADAM2, VCX2, SEMA3C, KLHDC7B, IL1B, NCOA7, SOX7, TNFAIP8, KYNU, ASCC2, CCL7, GIMAP7, MEOX2, CAPS2, KLRC3, EREG, VASH2, MMP1, TASP1
Column: Table_1.xlsx-Sheet1-Unnamed_6

Genes (6): UQCRFS1, NDUFV1, COX4I1, NDUFA9, ATP6V0A1, COX6B1
Column: Table_7.xlsx-Sheet1-Supplementary_Table_7_The_results_of_DEGs_crossed_with_core_genes_in_oxidative_phosphorylation_pathway_enriched_in_BCBMs_compared_with_BCs
Caption: were then averaged to form the OXPHOS metagene (OP-metagene). Specific genes were indicated in **Supplementary Table S7**  The results of DEGs crossed with core genes in oxidative phosphorylation pathway enriched in BCBMs compared with BCs  Click here for additional data file

Paper: PMC8427193
